Paper: PMC8609483
Source: Rummagene, which extracts columns of genes from supplementary tables. Genes are given as human symbols even where the study used another organism, and not in the table's order.

Column: adr-5-adr210311-s001.xlsx-miRDB-Unnamed_4
Caption: Supplementary MaterialPredicted target genes of miR-328-3p from two computational prediction databases (TargetScan and miRDB). Results of Gene Ontology (GO) analysis and Kyoto Encyclopedia of Genes and Genomes (KEGG) pathway analysis  Click here for additional data file
Genes (274): ABHD11, ABITRAM, ADGRD1, ADGRF5, ADGRG6, ADNP, AFF4, ALDOC, ALPK3, ALPL, ANKRD62, ANKZF1, APOC2, ARID1B, ARL6IP1, ARPP19, ATG4B, ATP8A2, BARHL1, BLTP3A, BRPF1, BUB1B-PAK6, C16orf89, C2CD2, CACNG8, CAMK4, CASTOR2, CC2D1A, CCNL2, CDC42EP1, CDKL5, CELF3, CFH, CHDH, CHP2, CHRNA4, CHRND, CHST7, CHTF8, CIBAR2, CLEC18A, CLEC2B, CNOT2, CNR1, CPSF7, CPT1A, CREBL2, CSPG4, CXCL12, DAPL1, DCAF7, DDB2, DDI2, DHX57, DLST, DLX3, DNAJB1, DSE, DTD2, DUSP26, DYNC1I1, EBF3, EDARADD, EEF1AKMT3, EIF2AK2, EIF4EBP1, ELF1, EN2, ENHO, EPB41L5, EPG5, EPHB2, EPO, ERMP1, ESRP1, ESYT3, FAM133B, FBXO10, FDX1, FERMT2, FKBP10, FLVCR1, FMO2, FOXO4, FRY, FZD7, GJC2, GLYCTK, GM2A, GPM6A, GRAMD1B, GTF3C4, GTPBP2, H2AX, HIC1, HIF1AN, HIPK3, HOGA1, HPCAL4, HRH4, IFT56, IGF1R, IL1B, INKA2, IQSEC2, IVNS1ABP, KALRN, KCNA7, KCNJ12, KLHL42, KREMEN1, KRTAP10-5, KY, LEMD3, LGR4, LNPK, LNX2, LPCAT3, LRRTM3, LRTM2, LRTOMT, LYVE1, MAGEA11, MAN1C1, MARK4, MECP2, MEI4, MEIS2, MFHAS1, MIB1, MICALL1, MMP16, MN1, MND1, MPI, MPP2, MRPS26, MSX2, MTCL2, MXI1, NCAM2, NDOR1, NEO1, NEUROD1, NEUROD4, NEXMIF, NF2, NFASC, NKX3-1, NOS1AP, NR3C1, NRP2, NTRK2, ODF2L, ORMDL1, PAK6, PANK2, PARP16, PAX5, PCYT1B, PDE4B, PEF1, PGM2, PGM5, PGPEP1, PIM1, PIN4, PLA2G4C, PLCE1, PLOD2, PLP1, PLPPR2, PLPPR5, PPFIA1, PPM1F, PPP2R5D, PRCP, PRDM16, PRF1, PRPSAP2, PRTG, PRX, PSMB9, PSTPIP2, PTCHD1, PTHLH, PTPA, PTPN9, PTPRJ, PTPRU, QTMAN, RAB22A, RAD23B, RALGDS, RANBP10, RAP1GAP2, RBFOX1, RIPOR3, RSBN1L, RUNX1T1, SARM1, SCAI, SCN1B, SCN2B, SECISBP2L, SERPINB1, SERTAD2, SFRP1, SGCD, SH3GL1, SH3PXD2A, SIRT5, SIX4, SLC17A5, SLC2A1, SLC43A2, SLC4A9, SLC5A7, SLC71A2, SMPD1, SNPH, SNRK, SORL1, SOX11, SPATA6, ST6GAL1, STT3A, SUMO3, SWAP70, SYNPO, SYNPO2, SYT1, TAPBP, TBC1D23, TBC1D25, TCF7L2, TCHH, TESK2, TLE1, TMEM121B, TMEM164, TMEM260, TMTC2, TNR, TNRC6B, TNS1, TOMM40L, TP53INP1, TRAPPC6B, TRIL, TRIM71, TRMT13, TSC1, TSPAN11, TTC38, TTYH3, UBE2Z, UBFD1, UGCG, ULK2, UROC1, USP37, USP8, VGLL3, VMP1, VPS41, WASF2, YJU2, ZC3H12B, ZDHHC23, ZFYVE28, ZHX1-C8orf76, ZNF436, ZNF609

Column: adr-5-adr210311-s001.xlsx-TargetScan7-Target_gene
Genes (206): ACSS2, ADNP, AGO1, ANKFY1, ANKRD40, AP5M1, ARHGEF17, ARL6IP1, ARPP19, ASIC1, ATOSB, ATPAF1, C1orf226, CA3, CACNG2, CBX8, CCDC88A, CELSR2, CHP2, CHST7, CHTF8, CNIH4, CNOT2, CPT1A, CREB1, CTIF, CTNNBIP1, CTNS, DDI2, DERL2, DNAJB14, DNAJC18, DNAJC4, DRGX, DUSP16, DYNC1I1, DYNLL2, EBF4, EDARADD, EEF1AKMT3, EIF4EBP1, EN2, EPB41L1, ERMP1, ESCO1, ESRP1, ESRRA, ETV6, FAM199X, FAXDC2, FGD1, FKBP15, FMNL3, FOXO4, FOXS1, FUBP1, GBA1, GBX2, GOSR1, GRAMD1B, GRIN2B, GRM4, GSG1L, H2AX, H4C13, H4C4, HAP1, HDIP1, HEYL, HIC1, HIF1AN, HM13, HPCAL4, IFT56, IRAK1BP1, ITGA5, ITGA9, JADE2, KAT6B, KIAA1549, KIAA1614, KIF2A, KLHL42, LEPROTL1, LGR4, LHFPL2, LIMD1, LMOD1, LNX2, LPP, LRRC75A, LSM14B, LYVE1, MAN1C1, MAP3K9, MBNL3, MECP2, MFSD2A, MIB1, MICALL1, MMP16, MN1, MPI, MPV17, MTCL2, MXI1, NEBL, NF2, NHSL2, NIT1, NKIRAS2, NKPD1, NOL4L, NPFFR1, NR3C1, NRG2, NRIP1, NUFIP2, NXPH3, PADI2, PARP16, PCNX4, PEF1, PGM2, PIGA, PIM1, PLA2G12A, PLEKHA6, PLEKHG3, PODNL1, POLR3H, PPIP5K1, PPP2R5D, PRDM16, PSME3, PTEN, PTPN9, PTPRF, PTPRU, QTMAN, RAB3C, RAD23B, RANBP10, RAP1GAP2, RBM8A, RBP2, RGL2, RGP1, RNF152, RPP14, RPS3, RPS9, RS1, RSBN1L, RWDD2B, SCN2B, SDK2, SF1, SHISA5, SHISA6, SHKBP1, SIX1, SLC27A4, SLC2A1, SLC30A8, SLC7A6, SLC8A1, SLITRK3, SMC1A, SNRK, SNX21, SORL1, SOX11, SPECC1L, SRSF9, STT3A, SUSD6, TCF7L2, TESK2, TGFB2, TMEM132B, TMEM229A, TMEM248, TMEM64, TOM1, TOX4, TP73, TRAPPC6B, TRIM71, TRIR, TSC1, UBFD1, ULK2, USP37, USP8, VAMP2, WASF2, WDTC1, XKR7, YWHAZ, ZC3H12B, ZNF280B, ZNF423, ZNF436, ZNF618, ZNF697

Column: adr-5-adr210311-s001.xlsx-Common_targets-Unnamed_0
Genes (68): ADNP, ARL6IP1, ARPP19, CHP2, CHST7, CHTF8, CNOT2, CPT1A, DDI2, DYNC1I1, EDARADD, EIF4EBP1, EN2, ERMP1, ESRP1, FOXO4, GRAMD1B, H2AX, HIC1, HIF1AN, HPCAL4, IFT56, KLHL42, LGR4, LNX2, LYVE1, MAN1C1, MECP2, MIB1, MICALL1, MMP16, MN1, MPI, MTCL2, MXI1, NF2, NR3C1, PARP16, PEF1, PGM2, PIM1, PPP2R5D, PRDM16, PTPN9, PTPRU, QTMAN, RAD23B, RANBP10, RAP1GAP2, RSBN1L, SCN2B, SLC2A1, SNRK, SORL1, SOX11, STT3A, TCF7L2, TESK2, TRAPPC6B, TRIM71, TSC1, UBFD1, ULK2, USP37, USP8, WASF2, ZC3H12B, ZNF436
